Paper: PMC9326443
Source: Rummagene, which extracts columns of genes from supplementary tables. Genes are given as human symbols even where the study used another organism, and not in the table's order.

Column: Table_1.XLSX-Gene_names-SORCS3
Caption: (27 up, 6 down) were detected with uncorrected P < 0.0001 (Table 2 and **Supplementary Material 1**)  Click here for additional data file
Genes (91): ADAM22, ADAMTS1, AEBP1, AHSG, ALDOA, ALDOC, APOA2, APOD, ATP6AP1, AXL, B2M, BASP1, C1QB, CD99, CDH4, CFH, CFHR1, CHGA, CHGB, CHL1, CNTN1, COL1A2, COL3A1, CPVL, CRTAC1, CSF1, CST3, CTSB, DKK3, ENDOD1, ENPP6, FAM174A, FRRS1L, FUCA1, GDA, GFRA2, GM2A, GPR37, GPR37L1, GPX3, GSN, HEXB, ICAM5, IDS, IGFBP7, KIAA1549L, LY6H, MARCKS, MASP1, MFAP4, MSLN, NBL1, NPC2, NPPC, NPTXR, NTRK2, NUCB1, NXPH4, OAF, PCOLCE, PEBP1, PENK, PIANP, PKM, PLXDC1, PRCP, PRNP, PRRT3, PRSS1, PTGDS, PTPRN, RNASE1, RNASE4, RNASET2, RPS27A, SCG2, SCG5, SCRG1, SDF4, SELENOP, SEZ6, SHISA6, SLC39A10, SPARCL1, SULF2, TIMP1, TTR, VGF, VTN, XYLT1, YIPF3

Column: Table_1.XLSX-Gene_names_--CNDP1
Caption: (27 up, 6 down) were detected with uncorrected P < 0.0001 (Table 2 and **Supplementary Material 1**)  Click here for additional data file
Genes (78): A2M, APOC3, APOE, ART3, ATRN, B4GAT1, BLVRB, BTD, C16orf89, C3, C5, C6, C8B, C9, CA11, CACHD1, CD14, CD44, CHRDL1, CLEC3B, CLN5, COL6A1, COL6A3, CPE, DCC, EFEMP1, F12, FBLN1, FBLN5, FGB, FGFR1, FN1, GALNT2, GLDN, HP, ICOSLG, IGFALS, ISLR, ITIH1, ITIH2, LAMA2, LAMP1, LAMP2, LCAT, LINGO1, LRG1, LRP1, LRRC4B, LUM, MAN2B2, NELL2, NEO1, NFASC, NID2, NLGN1, NLGN4Y, NRXN2, OGN, PGLYRP2, PTPRD, PTPRF, PTPRG, RELN, SCN3B, SENP7, SERPINA1, SERPINA4, SERPIND1, SERPINF2, SERPINI1, SOD2, SPARC, SPON1, TGFBI, TMEM132A, TNR, TNXB, VASN
